Paper: PMC9256628
Gene lists read by software from the paper's tables and supplementary files (Rummagene). Names were converted to human gene symbols, whatever the organism studied; row order is not kept.

Column: 41598_2022_13376_MOESM4_ESM.xlsx-Terminal_C_D-Unnamed_13
Caption: of equal volumes from each individual in each experimental group (Fig. 1, Supp. File **S4**)  Supplementary Information 4
Genes (5): MAB21L3, C3, DIO3, C2, C5

Column: 41598_2022_13376_MOESM4_ESM.xlsx-Terminal_individual_E_F_G-Unnamed_13
Caption: of equal volumes from each individual in each experimental group (Fig. 1, Supp. File **S4**)  Supplementary Information 4
Genes (7): BAG6, F2, C6orf47, GPANK1, F5, PRB3, F3

Column: 41598_2022_13376_MOESM4_ESM.xlsx-Terminal_individual_K_L-Unnamed_13
Caption: of equal volumes from each individual in each experimental group (Fig. 1, Supp. File **S4**)  Supplementary Information 4
Genes (5): CYRIB, KRT4, KRT1, KRT3, KRT5
